Paper: PMC10807659
Source: Rummagene, which extracts columns of genes from supplementary tables. Genes are given as human symbols even where the study used another organism, and not in the table's order.

Column: CAM4-13-e6796-s001.docx-1-Variables
Genes (5): PKHD1, APC, RENBP, TP53, KRAS
